Source: Rummagene, which extracts columns of genes from supplementary tables. Genes are given as human symbols even where the study used another organism, and not in the table's order.

Genes (1771): CBX8, HOMER1, CEL, NUDT14, KCNK3, RABEP2, NCBP2, B3GNT8, SLC25A29, DTNBP1, ARMCX1, NRIP1, ZFP2, PGD, LIN7A, VPREB1, SLC9A7, DIPK1C, PIK3CB, FGD4, MAN1C1, GSPT2, RHEX, PRKCE, PADI4, GHRL, GPSM1, HS3ST4, PCDHGB3, F5, CELSR1, NETO1, ANGPT2, MAP1A, GOLGA8R, PIK3C2B, AOAH, GALNS, ERV3-1, HLA-DPB1, GOLGA8O, PPP1R3D, NAMPT, CD101, ZBED8, TENT5A, RGS18, CDK9, FCRL1, ACSS3, VWA2, TMPRSS11E, BAHCC1, TTLL9, SLC22A11, RAB20, CD19, SDC2, FRMPD1, DNM1, DDAH2, PCDHB13, SCN8A, TMEM52B, FHL3, PLEK, IRX3, ERLIN1, EML6, ATP8B2, GLDC, STAP2, MS4A3, FLT3, TASL, FMNL2, CD300LF, PRDX1, TCL1A, SHROOM4, QSOX1, ZAN, AFAP1L2, ADGRG3, SYT1, ZNF114, DPEP1, PARP1, MLXIP, HS6ST2, TENM1, TM6SF1, TCFL5, SPACA9, EFNA3, HHAT, NRG4, SNX10, RAB11FIP1, FOXD4, FPR2, QPCT, PNMA6E, ZNF91, PFKFB2, IL1B, MCL1, CREG2, RPP40, FAM151B, PCDH18, KIF27, ZNF514, CD200, BIN2, CXCL6, BST1, RADX, XDH, AMOTL1, ZC4H2, PTGS2, ZNF184, CDKL5, GNAI1, BCL6, FGFR4, ZNF239, GJA3, COLQ, ZSCAN16, FOXO3B, PALD1, PLBD1, TNFRSF10A, PRKCZ, TSPAN7, MID1, CCDC50, CCDC85C, TXNDC2, FFAR3, MDM2, HYAL3, PPP1R13L, SMAD1, SPACDR, DNMT3A, FCRL5, UBASH3B, DENND2C, SLC2A3, MN1, NEO1, UPB1, KBTBD6, HK2, FBXW8, CCL3, OR6A2, TLE1, NOS2, CKMT2, PNPLA1, DEFB1, ADAM9, CLCF1, CYGB, KLF8, C1orf162, ENG, SULT1B1, ERO1B, GIMAP5, SGCB, TRIM9, MSX1, EZR, RECK, SH3RF3, BEX1, EHD3, MS4A7, MAS1, IL18RAP, ARHGEF9, POPDC1, PACSIN3, CD22, EDAR, CACNB1, MARVELD1, KIF1B, VASH2, ZNF443, CNTNAP3B, ARMH4, TMEM125, CCNJL, ZNF177, LRRC4B, MME, HS3ST5, EPCIP, ZNF99, ZNF555, FAM47E-STBD1, RPH3A, PRX, CD83, KRI1, NRXN3, RIMBP3, ABCD2, NT5C3B, SCN1B, TMTC2, FCER2, CEP170, STOX1, MARCO, EFCC1, MEF2C, TDRD5, CCNA1, CD55, PCDHB10, CORO2B, AMPD3, COQ10A, GRIP1, FRMD4B, CPNE7, CPAMD8, SHISA2, ZBTB8A, SGCE, ZNF85, PSCA, TTF1, ZMIZ1, PHLDB2, ZNF254, CD9, PODXL, PCDHGA11, FAM9C, ZBTB12, RASSF10, LEF1, RAG1, ARL10, DACH1, EBF1, C5AR1, HACD1, GTF2IRD1, CXCL8, GPC2, BCAS4, ZBP1, PCDH9, BCL2L15, DHRS7, PRICKLE1, PSTPIP1, CD14, PALM, VASP, LRRC70, GLT1D1, OR6N2, MYO1F, GUCY1A1, CR1, SLC35E3, DDIT4L, FKBP14, HAL, N4BP2, MYO1A, ASAH1, TCAP, RCAN1, PIWIL3, GAS1, CYB5R2, TBC1D8, TCN1, TMEM106A, NT5E, TYRO3, GPR157, ZNF711, ZSCAN12, CFAP73, MELTF, DENND6B, OPRK1, LYZ, KIF5C, ZNF528, TAFA2, SERPINA1, ZNF22, ADORA2A, TUB, RADIL, KY, IRGM, BPNT1, DYRK3, MMP28, NRM, SLC26A9, TREM1, IGSF9B, LRP5, PHYH, MGAT5B, OLIG1, ZNF483, STRBP, TLR5, FNBP1L, RGL1, LYRM4, CLEC20A, PAQR5, GGT7, SLC16A6, ADGRD1, G0S2, FLT4, S100A8, RIN3, FBXL19, DYNC2I1, MEIOC, CACNB2, SHANK3, VWA5B2, CEACAM1, MYO1B, CYTL1, PRRG4, POU4F1, PRICKLE4, PPFIA3, SERHL2, C1QTNF4, SPAG1, USP11, MEF2D, DEFA4, EPHA7, ZNF260, IRX5, ARSG, EPB41L2, GPAM, DDR1, KCNA5, MDM4, SCN4A, FBLN7, SEMA3F, MANEAL, PLCL1, IRX2, TBC1D2, VASN, DIPK1B, ZNF626, LCN6, ZNF358, CAMKK2, BRF1, UNC79, ZNF423, ZCCHC7, GPI, PTAFR, THSD4, GNS, SPAG4, CLBA1, CA4, ZFP28, ELK3, PFKFB3, SLC40A1, STEAP4, CDR2L, PTK2, AGTRAP, IGLON5, JUP, C14orf132, GK5, UGT3A2, SIPA1L2, ARG1, ZNF233, OLFM4, GJC2, STK32B, PHLDB1, STX3, ANKRD34B, SF3A2, HNF1B, RAPGEF3, CTNND2, RFTN1, CORO6, SIGLEC10, MILR1, PIN4, SOCS2, CFAP20DC, KBTBD7, GPR17, SNX33, NFKBIZ, LRFN3, ABCA4, JAM2, SIRPA, DUSP26, RGL4, PXYLP1, PLAUR, PLB1, KCNS3, GPR27, RTKN, PNPLA7, RGPD6, SORBS1, ZMYND15, ZNF771, LILRB3, LTF, TRIQK, NSUN7, HSPG2, OR2B6, MTCL1, ASTN1, CPT1C, PAQR7, CTTNBP2NL, CD79A, PLVAP, NKAIN3, ZNF568, ZNF709, PKHD1, KCNJ16, ADAMTSL2, LACC1, ZNF519, TMSB15B, TP53BP1, AMPD1, LPAR1, FERMT2, ZNF566, TMEM266, GADL1, CEACAM3, NPR1, ABHD12B, PCLO, CSF2RA, MSRB1, SLC38A1, FAM221A, ZSCAN31, IFT22, MCEMP1, ADPRHL1, CAP2, CALN1, CCDC106, CD300LB, LAMA3, CDHR1, CDC14B, MGAM, KCNE1, HNRNPLL, SLC26A8, TTN, PRRT4, SEMA3C, OLR1, PARD3, ZFP92, PEAK3, CCDC141, TMPRSS9, PLXNC1, SOX11, ZNF675, KANK3, TUSC3, NLRP3, BCL2A1, NOCT, OTUD3, CRLF2, EFNA4, MEX3B, NHERF2, CARMIL2, UNC5D, BCL2, MYL6B, CAPN14, LIPN, DOK4, SMARCA4, FSCN2, HELZ2, SCARB1, TNFRSF10C, FCGR3B, ZC3HAV1L, PCDHGB7, FOLR3, GDF11, B4GALT6, TBC1D16, CRTAM, HSPB1, MPRIP, CREB5, ARHGAP26, VIPR2, RORB, KRTAP5-9, ACSL1, RAPGEF4, CPNE6, SYTL3, OR52K2, MYOCD, TYROBP, LRRC14B, GCA, RNF122, SERPINB1, KIF17, CTSG, LPCAT2, SCN3A, PAOX, DCHS1, DDAH1, DBI, ITGA9, PRKCD, CLEC12B, LITAF, CLEC5A, S100A13, ZNF594, DNAI4, NCF1, ANKRD50, DUSP14, LHFPL1, PTPRJ, ZNF892, ADCY6, FAM110C, SSTR2, EGFL7, SAMSN1, SLC35F2, JSRP1, HMX3, BATF2, C11orf58, FPR1, FAR2, MAP1LC3A, RTN3, STOM, VAMP3, HMX2, ZNF124, CHCHD6, F12, FGF13, ZNF66, PNPLA2, GPR137C, SLC24A4, CDHR4, LY6H, OR52B2, OR13A1, IGF2BP3, STMN1, RAB3D, ZC3H12D, LINGO1, NRN1, RAI14, TLR2, SLC23A1, ABHD5, KBTBD11, PPEF1, RCSD1, MS4A2, EPB41L3, IL4R, PLD1, DSG2, OR52H1, MICU3, EFNA1, OR5P2, PCDHGC4, LILRA1, PCDHGA10, DIP2C, CASKIN2, ZNF518B, ZNF404, RETREG1, HDDC2, GYG1, FUNDC1, EMP1, ANO10, SLC36A4, CDK18, CCIN, FHL1, PCDHGA2, AS3MT, FGF11, TNR, CPA3, MSH6, GAB1, ZNF57, MDK, EML5, PROM1, BMP6, KCNJ12, PSMA6, LRIG1, ENTPD8, ZSCAN2, ARG2, CNR2, FHOD3, HCRTR1, CX3CR1, SINHCAF, FLRT3, CDKN2A, RAB15, PHETA1, CDH4, PPFIA4, RGMA, ENTPD1, SEMA4A, P2RX5, PCDHGB5, B4GALT5, AKR1B1, IFT81, ANXA1, PTK6, UMODL1, RIPPLY3, ZNF724, MAK, RASL11A, RAB30, SPI1, CMTM7, PINX1, SCCPDH, TNS1, PDLIM5, MXD1, ZNF662, BMI1, LOXHD1, BRI3, EPHA1, PCDHGB4, ZNF695, ATAT1, TBXAS1, ADGRE3, AFDN, GLI3, SHROOM3, RASA4, FADS1, IGF2R, MLKL, CCR3, ZNF559-ZNF177, ADGRA3, NUCB2, SPSB1, SNX18, IGLL1, KLF5, BEND4, AHDC1, WDR17, ANKRD30B, APBA1, SPRY2, CSPG4, RAB31, SLC7A3, RNASE2, ASXL3, CHST6, SRGAP3, TRPM6, KCNMB3, VSIG10, FAM110B, ANKDD1B, NBDY, COL17A1, BEND5, GRAMD1C, ZNF32, CLXN, PEG10, MAP7D3, CEACAM8, FHIP1B, LRRC3B, BCAR3, PTPRF, STAG3, SEPTIN5, ISM1, TEP1, IVNS1ABP, CFAP251, CYP11A1, STBD1, ACVR2B, ALDH5A1, MMP27, TCEAL4, BMX, ANKRD16, ACBD7, TMCC3, WFS1, MRTFB, PTH2R, A1BG, NPR2, DEPDC7, MAGI3, NRXN1, MROH6, FAM111B, FJX1, C5AR2, FAM171A2, PHACTR2, IGFBP4, PHLDA3, TRIM73, CRYM, MFAP2, LILRA6, RAB44, CLEC7A, CTSS, CHML, TMA7B, PPIAL4G, TMEM121, CYBB, PTP4A3, GCNT4, CBFA2T3, S100A16, ZNF793, DEFA1, SLC15A3, TRIM32, IFT140, ARL3, CPXM1, ALDH7A1, LGR5, PCBP4, DYNLT5, KLHL25, BIN1, IGSF10, TNFRSF19, GRN, LMTK3, P2RY14, SEMA6A, DAPK2, OTULINL, PCDHB14, FRY, WASF1, GPM6B, CD63, PLXDC1, SETBP1, ARMC3, ERO1A, GH1, TRIB1, DEPP1, GBA1, GALNT14, NTHL1, INKA1, GLI4, SCML2, TERF2, FLNB, MLH3, PDLIM1, NINL, ABCA13, APCDD1, MMP8, TMEM263, FBXO39, TLR8, SERPINB2, CLEC12A, P2RY13, ARHGAP29, GPR34, YPEL1, LAMP5, GPR176, MEFV, COBL, CDADC1, TRAF4, CEP112, CLIP2, DNAJC18, MARCHF1, LOXL2, TPM2, GRIK5, SDK2, FAM3D, ODAD4, PROK2, TUNAR, MCF2L2, ECM1, DNTT, KCNQ1, QRSL1, ARAP3, NEURL1B, SORT1, GALNT7, LRRN1, SORBS2, LGALSL, ZNF610, NSG1, RHOG, FNDC3B, BPI, NME8, TERT, VSTM1, SPAG6, CHI3L1, SCN3B, NDRG4, CDK5R1, PXDN, CRISP3, SBSPON, TSNAXIP1, TIGD4, POTEM, WSCD2, SCD5, SCN11A, ADAM23, KASH5, ZNF681, CDK6, PYGL, ACSF2, MLLT11, NRCAM, NAIP, GCNT2, RASIP1, PTPRC, CRIM1, CKAP4, ASAP3, KIRREL1, LIG4, CXCR1, M1AP, H6PD, LRGUK, LARGE2, ZNF618, ZFP14, PCDHB15, MMP11, HK3, CPN2, GXYLT2, JDP2, ERG, PJVK, ZMAT3, NREP, MAPRE3, ZBTB46, SPRY4, MAPK11, RAB39A, FAS, CD160, ARHGAP24, MAD1L1, RNF144B, CIAO3, TACSTD2, RIMBP2, ADGRL1, CTSH, SPRY1, RGS12, THSD7A, KRABD4, MGAM2, CHST15, MOB3B, SDCBP, KYNU, LILRA5, ALAS1, ITIH3, PCDHGC3, SLIT2, DLG3, HTRA4, LAT2, NFKBID, SPINDOC, AGL, GABRD, IRX1, PPL, MYBPC3, FCGR1A, CMTM2, ZNF837, APMAP, NLRC4, NABP1, EPPK1, DEFA1B, IRAG2, SORBS3, AASS, RPL39L, PSD3, CD302, PCDHGA5, LYN, SLPI, TAFA5, PLA2G4A, EHD2, MMP17, CEP68, MOXD1, SLC6A6, PFKL, TSPAN2, TANC2, ZHX2, KCTD1, ZFTA, CCL4, ELOVL2, CAPN3, TSPYL5, RGS2, GNG7, F2RL3, SMO, TRABD2A, SNTB1, FAT1, RASGRP4, BEND7, DOCK5, TNFAIP2, PCDHGA12, SUCNR1, ZFP30, ZNF738, VCAN, ARHGAP9, ACTN1, CHRNB4, MTCL2, MPZL1, MPZL3, AGBL4, TNFAIP6, TARM1, MACROD2, PSTPIP2, SUPT3H, ID3, PCDHGC5, NLRP12, XKR4, ANPEP, GPR63, TCF3, JAM3, CIITA, WLS, ESRRB, PACC1, LARGE1, WNT16, MCTP1, NQO2, USP43, RAG2, ZNF138, NOD2, ZIK1, PLSCR1, PLXNA3, EPHX2, NEIL1, TRPS1, SETD7, ENTPD7, SH3RF1, DLGAP2, ZNF670, ANKS1B, NAV1, DBN1, NIPSNAP3B, LARP6, PCDHGA6, NIPAL2, TBC1D9, ACSM3, PTPRB, VPREB3, VANGL2, TDRD9, SIRPD, FGR, ZNF165, TWNK, NID2, EPHB4, HHIPL1, HKDC1, NWD1, ZNF772, LCN10, GRID2IP, PPP1R13B, YEATS2, MARCKSL1, ANO5, ZNF425, NHSL2, SSBP2, PPFIBP1, PHLPP1, TPST1, SLC30A4, STK39, PGLYRP1, CLIP4, DIRAS1, TGFB2, LOC400499, MNDA, ATXN1, ZNF135, CAPN13, GAMT, HCK, CACNA1D, CD70, KRT12, HBG1, MYRIP, UPF3B, VCL, CC2D2A, PLAGL1, SLC19A2, STXBP5, PRKN, FAM169A, IQCJ-SCHIP1, LPAR5, TTYH1, HRH4, RB1, PHYHD1, NYNRIN, TMEM25, KCTD15, ALDH3B1, AZU1, PTPN22, IL12RB2, CADM2, STOX2, CFP, BCL6B, ABCA5, ADA, PILRA, FBLN5, CCDC154, SLC4A5, PHC1, INPP1, KCNK17, NEB, PI3, TMPRSS15, FGL2, CGNL1, MND1, UBTD2, MEX3A, KL, TNFSF14, SMAGP, CYP4F2, FGD1, FCGR2A, SCAI, DOC2B, CHIT1, MYBPH, MINAR1, PRXL2A, ZNF84, AKR1C1, VWCE, CCDC125, GREM1, CCPG1, CDK15, GJB6, PEX11A, FFAR2, SLC6A19, UNC13B, SLCO4C1, MMP13, INSR, ZNF486, MPPED2, CXCL1, PLEKHG2, TUBA8, CCN2, CAMP, ARHGEF26, TENM4, TIAM2, TOP2B, GPR141, CLTCL1, BANK1, MTF1, NXN, CCDC88B, PLXNB1, CADM4, CD200R1, BCL7A, CCDC159, PBX1, RASD1, ANKRD18A, SECTM1, PLEKHG4B, PCDHGA9, SLC49A4, SIGLEC15, TACC2, PTK7, PRTN3, DPYSL2, CXCR2, REPS2, SYDE1, FXYD2, MAT1A, WBP2NL, SLC16A2, PCDHGA4, CRISP2, ANKRD22, VNN1, TINAGL1, PADI2, PDE8B, DCHS2, STIM2, MANSC1, EDA2R, IL1RN, HORMAD1, IFITM10, CACNB3, GATA2, LRRC8C, MTARC1, NOL4, WIPI1, PCDHGA7, SOX7, ANXA3, IER3, PCDHB8, UHRF1, HGFAC, CLIP3, FAIM, WT1, INTS3, TRIO, NPY, SCN9A, HECTD2, SPINT1, LOC102723475, FCGBP, ADARB2, INA, TRPV1, FAM135A, LGALS12, ITGB8, MYO5C, VNN2, NKD2, IL18, PTPN14, IQSEC2, RNF182, FAM171A1, ALG12, SELL, SYBU, SUSD3, HP, CXCR5, ZNF90, HEY2, SH2D4B, ADAMTS15, JCAD, TMEFF1, GPRIN1, ANKRD13B, TRAF3IP2, APOBEC3A, PATJ, AMOT, CYSTM1, RTN4RL2, PELI3, UGCG, SLCO3A1, CLC, CST7, MGST1, NMNAT2, RAB19, CPLANE1, SIGLEC5, SQOR, FAM3C, WNT9A, ADGRE1, CD300E, NUDT4, DAB1, JAG2, LIMS2, LRRN3, ZNF785, LTA4H, COL4A3, ITGAV, DOCK4, ANTXRL, CCDC187, CLEC4A, PPP2R3B, HLA-DOA, PTX3, ECM2, FGF16, VPS26B, KLHL33, COL19A1, NIPAL4, FADS3, IL6R, FCAR, TNFSF13B, NEGR1, RPL36A-HNRNPH2, AKAP12, CCDC24, SNX32, FAM43A, LDLRAD4, CD1C, CLEC9A, TFF3, BCL11A, ZNF726, KIF16B, UNC13A, MYO18A, SLC22A15, ZNF491, NR1I2, IFNGR2, KCNMB4, COLGALT2, BLK, FLT1, GTSF1L, BEST3, TGFA, CNTNAP3C, BEST1, HMCES, LRP6, AJUBA, RAB17, JADE3, PIP4K2B, EMB, DNAH12, EMP2, PCDHGA1, RNF222, ABCC6, PCDHB9, TMEM71, CEBPE, SEMA6C, KAZALD1, SLC31A2, MAGEF1, ATP8B4, MYBPC2, PLEKHA5, MDGA2, SLC12A5, SAMD4A, ACP3, CCR1, USP13, CLEC4D, CSTA, AP5B1, ZNF232, S100A9, HPS4, PNN, LVRN, GJC1, FZD2, CRISPLD1, TMEM154, NRG3, EREG, ITGA11, ERGIC1, PELI1, TMEM176B, LCN2, EXT1, PCDHGB2, FCER1G, SOX4, ATRNL1, MAML3, S1PR3, CRMP1, PITX1, RHBDL1, BAALC, CD72, TCF4, CEACAM6, ZNF571, DGKG, MEX3D, NAP1L2, PROKR2, ZNF534, LYPD6B, TAGAP, PDGFA, RTN4R, MYB, VWC2, CYP46A1, BIRC3, C3AR1, ORM2, THAP9, OR6N1, CYP4F12, PLD6, NCF2, HHIP, FBXW7, ANKRD20A1, CREB3L4, MAGED1, TMSB15C, NGFR, COMMD3-BMI1, FABP2, SPTLC3, CACNG4, ZNF579, TIE1, RCBTB1, CARD9, PRDM5, CEP70, FPGS, PLPPR2, UBQLNL, TP53INP1, SCARF1, TTLL6, TMEM45A, DYNC2H1, FAM124A, RPL3L, SLC11A1, MSI2, NELL2, ANO1, DYSF, PTCHD4, NINJ2, CERS4, FRMD3, AUTS2, ELANE, GPR173, CDHR3, VSIR, TRMT9B, CFLAR, PRELID3A, SLC17A7, HCAR3, PLEKHG3, PIWIL4, DPYD, JAML, POLR1G, ZNF418, MACROH2A2, SEMA5A, MIB1, NXF3, CCNB1IP1, ST8SIA5, ZNF704, MPO, ZNF382, FUT4, RAB27A, LDOC1, RBM20, DMD, PKD2, CAPSL, SPIN1, PDE6H, TRIL, CPNE3, CYP4F3, TVP23C, LRRC15, KANK1, LONRF3, S100A1, NPFFR1, UBTD1, ZNF471, VIT, NHLRC4, PCDHGB6, SPART, TMEM236, HAP1, PAX5, ENPP4, LAMC1, SHF, INHBA, KHDRBS3, ECE1, APOBR, ZNF251, ROPN1L, DAB2IP, SH3TC1, STK31, CSNK1E, SAT1, ELFN2, CA11, HEYL, CD109, SCD, MEGF9, REP15, RBFOX3, CSRP2, NFIL3, PBLD, RSPO2, ZNF71, MIER3, C19orf38, RNASE3, MDFI, BASP1, FIZ1, GRB7, CNTNAP3, PCDHGA8, MYO18B, CLEC14A, ADM2, SCIMP, ARL17A, STARD9, SLC41A1, SNURF, ALPK1, ARMH1, DOCK3, CSGALNACT2, KIAA0513, CDH26, TMTC1, NMT2, EFNB1, TGIF1, SERPINB10, SDR42E1, GREB1, RRAGD, ZNF428, GPR142, ZNF608, ADCY4, RCOR2, ZNF70, S100A11, S100A12, MFAP3L, COL27A1, EFNB2, DZIP1L, SGK1, PCDHGB1, PRSS12, LRRK2, ZNF432, SOCS6, TBC1D2B, ITGAM, ENAH, SFMBT2, CLEC6A, IL3RA, EYA4, OLFM2, SHANK1, TTC8, ATN1, KCNK12, MMP15, BMP2, ZNF625, SYNE3, PKP3, ZNF682, MTUS2, MAP10, ACVR2A, KCNJ15, NRXN2, CORO2A, ALOX5AP, PECR, KCNK9, ZNF678, ARID5B, SNX7, ZNF80, ADAMTS18, DUSP15, MMP25, RNF24, CYFIP1, NKD1, IGSF3, ZBED3, OR2I1, BDH2, NR6A1, ZSWIM4, BMERB1, TUBB8, TICAM2, LMTK1, JPH2, LRP8, CRISPLD2, MMP9, RNF149, TLR4, TMEM38A, OVCH2, ETS2, CIC, ZFP82, DPEP2, MYLK, ARPP21, RETN, SLC46A2, TMEM170B, PGBD1, SCHIP1, CPEB2, ARHGEF25, ALKAL2, PRCD, DLEC1, EFEMP1, CD34, ZSCAN18, P4HA2, USP27X, SMPDL3A, GPC1, AEBP1, RAB34, SLC26A6, ZNF107, FAM120C, OR5P3, CCDC81, H3C6, EPHB3, MSRB3, VEGFA, BAIAP2L2, PARM1, IGSF9, TMEM216, ETV5, BLNK, CLEC17A, CRB2, ARFGEF3, RRAGB, HDC, ASPRV1, ZNF667, STK17A, CBX2, MYT1L, GPAT3, FOXD3, JPH1, SNTA1, PPAT, FAM78B, CDC42EP3, TXLNB, SKAP2, NANOG, PRG4, PRAG1, SLA, COL5A1, ADAM28, OSCAR, FCN1, RALGAPA2, ENDOV, FZD8, TRIM46, RAI1, ABHD17B, AKTIP, NLGN2, TLCD5, SIRPB1, ARMCX4, PKP2, ANKRD24, ADAMTS7, SRGN, ARHGEF10, FYB1, SLC7A7, H4C15, ZNF501, PLEKHO2, TVP23A, AQP9, ZNF469, BICD1
Column: 12887_2021_3073_MOESM1_ESM.xlsx-Table_S3-TABLE_S3_All_significantly_upregulated_and_downregulated_mRNAs
Caption: written informed consent of all patients, and particularized information is summarized in Supplementary Table S**1**  Additional file 1: Table S1. The main clinical and laboratory features of all included samples in the study. Table S2. All significantly upregulated and downregulated long non-coding RNAs. Table S3. All significantly upregulated and downregulated mRNAs. Table S4. The primers used by RT-qPCR. Table S5. Correlation of co-expression network between lncRNA and mRNA. Table S6. Summary of related work on lncRNAs in B-ALL

Genes (1769): SINHCAF, OR2I1, PCDHB10, ANPEP, OLIG1, ARSG, HAL, DLEC1, CTNND2, CYP4F12, RCBTB1, RAB15, TLR5, SLC38A1, DDIT4L, RAB19, ZBTB8A, ANKS1B, TBXAS1, FBXO39, STK31, CD200, TUBA8, PSTPIP2, COL5A1, AP5B1, DEFA4, FAM111B, HTRA4, WT1, UNC79, PKP3, MAGEF1, BIRC3, MANSC1, EBF1, CRB2, PDLIM5, LPAR5, MID1, CTSS, PCDHB14, PRDX1, SNTA1, PPFIA3, SCN1B, FAM169A, TXNDC2, PCBP4, ZFP28, CXCR2, PTCHD4, SLC26A6, CYP11A1, PRDM5, COMMD3-BMI1, CCL3, GADL1, NR1I2, NUDT4, AGBL4, SLC49A4, RTN4R, TOP2B, CLCF1, ZNF618, OR6A2, LTA4H, UHRF1, NXF3, EFNB2, CLEC4D, ARFGEF3, ERV3-1, ARL10, ZNF469, TRMT9B, ZNF626, PIK3CB, GPRIN1, LYZ, FGL2, ACSS3, RORB, MEX3A, HDDC2, SPRY2, GPC1, ALPK1, ASXL3, RIPPLY3, LRGUK, REPS2, DNAJC18, MEF2D, MANEAL, PAX5, GCNT4, CRIM1, SLCO4C1, CD200R1, GLI4, ZFP2, RPL3L, IGF2R, CPXM1, HLA-DPB1, GPR27, MAPK11, S100A16, FLNB, FCGR3B, ZNF423, PRG4, MMP28, CCPG1, FABP2, GPI, TMEM38A, CYB5R2, BRI3, JCAD, SYT1, TM6SF1, MPZL3, PCDHB9, PAQR7, PCDHGC5, OLFM2, CREB5, SCD, RBM20, PLAUR, PLB1, NIPAL4, IGSF9, VWCE, CHST15, SPART, HNRNPLL, ZNF254, KRABD4, LRRN1, ADORA2A, ENPP4, SH3TC1, FPR2, ADAMTS15, MAP7D3, SQOR, GRB7, VPS26B, SPSB1, PTPN14, TNFSF13B, TLR2, CDK9, LTF, PELI3, MYT1L, FCGR2A, PCDHB8, COL17A1, USP43, BDH2, BCL2, SEMA5A, ZNF771, LITAF, CSNK1E, RHBDL1, CLEC7A, RAB11FIP1, TANC2, NLRC4, SNURF, MACROH2A2, ZNF71, SLC30A4, CCDC85C, NKD2, TERT, ZNF85, THSD7A, RAB31, TMEM170B, PIP4K2B, CTSH, EREG, NFIL3, SAMD4A, DENND2C, RPL36A-HNRNPH2, BMX, ARMCX1, NOS2, KCNK9, JAML, SF3A2, TPM2, ARHGAP9, MMP11, ZNF428, EFNA3, TMEFF1, MS4A7, TMEM25, OVCH2, SETD7, NLRP3, KIRREL1, VSIR, MGAM, SMARCA4, SDC2, AGL, LOXL2, TLR8, GPR17, ST8SIA5, STOX2, PDLIM1, LACC1, KCNK3, HMX3, MDGA2, PODXL, IL3RA, TSPAN7, MOB3B, IGF2BP3, MTARC1, CPLANE1, SDCBP, SGK1, DEFA1B, ACSL1, THSD4, CCNJL, ELOVL2, SLC7A3, TACC2, LRRC3B, SPINDOC, CFAP251, LGALS12, PINX1, SERPINB1, CD70, RHOG, REP15, FAM171A2, FZD2, GPR173, ZNF610, PJVK, PXDN, BCAS4, SOX4, GABRD, HPS4, ALDH5A1, WIPI1, EMB, CD83, IL4R, EFEMP1, OSCAR, SDK2, DNM1, ZNF260, AMOT, LRIG1, GALNT7, TMPRSS9, PRX, SPIN1, ZNF99, CXCR1, AHDC1, SIPA1L2, OR52B2, DYNC2H1, BATF2, WLS, LIN7A, QSOX1, ZNF568, SLC40A1, PALM, PIWIL4, PCDHB15, PLEKHO2, LGALSL, NELL2, FAIM, ZFTA, SLC36A4, CNTNAP3B, LRFN3, SERPINB2, MYO5C, ITGAV, SOX7, SNX33, SLC23A1, A1BG, RPP40, ZNF358, DENND6B, PXYLP1, KANK3, NUDT14, NEO1, MCL1, ACBD7, MARCO, ABCA13, SHROOM4, CPEB2, ZNF232, BLNK, WFS1, CCN2, TMEM45A, PITX1, PCDHGB1, SDR42E1, RNF24, FHL3, KIF27, GPR137C, ZNF726, MN1, EPHB3, FAM3C, PHLDB1, SAMSN1, SPACDR, RCSD1, RFTN1, ERO1A, ZNF724, ZNF594, BMI1, ZNF404, ZNF709, SH3RF1, ANKRD30B, LAMC1, CCL4, P2RY13, MMP13, OTULINL, GXYLT2, ANGPT2, ARHGEF9, VASH2, CACNB3, NCBP2, VCL, FRMD3, KCTD15, CRMP1, MNDA, AZU1, GHRL, DGKG, GATA2, TMCC3, FGR, ZNF184, HLA-DOA, FLT1, PACSIN3, RRAGD, CLBA1, BCL6B, ZSWIM4, CNR2, DYNC2I1, TICAM2, CIC, TEP1, STK32B, CTSG, ALDH7A1, MYO1F, PPIAL4G, LRP8, ARG1, CD300LB, SCN3B, ADGRE1, ITGA9, ANKDD1B, KCNK12, SNX32, PSD3, STOX1, TMEM71, DCHS1, VIT, COL27A1, MAS1, ZNF519, ACSM3, PNPLA7, FAM151B, TLE1, COLQ, LCN10, DAPK2, TCL1A, CRISPLD1, WBP2NL, MGAT5B, PCDHGA5, ZSCAN2, PLXDC1, PIWIL3, ALG12, PLPPR2, PRKCE, CRTAM, CYP4F3, GPR176, CR1, KLF5, ADGRG3, CLEC17A, ANKRD24, NT5C3B, BEX1, ALOX5AP, PTK7, SLC26A8, SOX11, POU4F1, FLT4, NOL4, SHANK3, CLEC20A, DBN1, NGFR, AMPD1, P2RX5, GPC2, BIN1, GPR141, TENM4, MSH6, RRAGB, PRSS12, DOCK5, TRABD2A, EHD2, TMEM52B, DYNLT5, ZNF534, PTPRJ, PHYHD1, MCEMP1, NPR2, C1QTNF4, F2RL3, ZNF432, RGS12, ZNF528, FLT3, ZNF793, UPF3B, ZNF514, FGFR4, ROPN1L, CYFIP1, MMP9, MTCL2, H4C15, ARHGEF26, CFAP20DC, CD9, RTKN, ARAP3, GJB6, TBC1D9, SCN9A, IL18RAP, PTK6, SEMA6C, KIAA0513, MS4A3, TTF1, IFT81, NRG4, YPEL1, TSPAN2, IL6R, RPL39L, RBFOX3, MARCKSL1, ZSCAN18, KIF16B, COL4A3, MSX1, NOD2, EGFL7, GJC2, IRX3, MDM2, SYTL3, TREM1, XDH, SLPI, NRM, WNT16, PECR, RNF182, CYP46A1, NHERF2, PCDHB13, ZNF107, TP53BP1, CDKL5, SERPINB10, ESRRB, LHFPL1, SH3RF3, PCDHGA4, KRTAP5-9, SPAG4, LDLRAD4, HP, FCGBP, MINAR1, ZMIZ1, TMPRSS15, SLC26A9, SORBS2, ZNF837, SEMA6A, PTPN22, AUTS2, PCDHGA12, SPAG1, SERHL2, DNAH12, FAM171A1, LAMA3, CCR3, QPCT, LPCAT2, MYBPC2, BCAR3, ENG, OTUD3, MYBPC3, CCDC141, CLEC9A, PTPRC, KLHL33, SORT1, NMNAT2, FSCN2, INTS3, DDAH1, FLRT3, BAALC, OR5P2, MND1, SPRY4, ARG2, CRISPLD2, CDK6, PBX1, MME, CD63, ASAP3, PIK3C2B, IQSEC2, P4HA2, LMTK1, S100A9, ANO10, TINAGL1, LY6H, CBX8, RAB3D, TASL, TIGD4, RAI1, SCHIP1, TTLL9, HECTD2, MILR1, BCL2L15, CSRP2, SNX18, PRELID3A, IL18, PRKN, PCDHGA9, DACH1, KY, CFP, MT-ND6, MCTP1, JUP, CPNE3, CCDC24, PCDHGA2, GNG7, CSTA, SCAI, FRY, STARD9, CEP112, RADX, OR6N2, TLCD5, CEACAM1, AFDN, SNX10, RNASE2, KBTBD6, NTHL1, RABEP2, SOCS2, MGST1, BLK, ACTN1, RASD1, PDE6H, ZNF177, FHIP1B, VSTM1, ZNF559-ZNF177, BICD1, PHACTR2, ADM2, PLEKHG3, TMEM106A, LAMP5, S100A1, HS3ST5, SLC16A2, ACVR2B, ZNF80, TIE1, EPB41L3, HACD1, GPR157, ORM2, SCD5, ARMCX4, GPAM, ETS2, CD79A, CLC, CACNG4, P2RY14, VEGFA, BEND4, GOLGA8R, HKDC1, IGFBP4, CTTNBP2NL, ELFN2, VWA5B2, S100A12, ZBED3, ADAMTSL2, PPFIBP1, PNPLA1, TTYH1, MAD1L1, CHST6, GH1, CFLAR, CYGB, ZNF704, BPNT1, EPHB4, PPP1R13L, SCCPDH, CADM4, H6PD, STMN1, SPTLC3, ZBTB46, STIM2, B4GALT5, EZR, CX3CR1, VPREB1, BMP6, ZC4H2, APCDD1, ZNF555, VNN1, ZMAT3, TRIM46, ZMYND15, RAB30, NAP1L2, ADGRD1, FPR1, NKD1, GLT1D1, RNF144B, MYB, SUSD3, ABHD5, JAM3, HCK, IRAG2, ZAN, ZNF124, FAM110B, GCNT2, NDRG4, ADAMTS7, CBX2, NETO1, MEX3B, BST1, PLD6, NME8, IER3, PKP2, ANKRD50, SELL, TGIF1, ZNF608, CCNA1, ITGB8, MYO1B, DNAI4, INPP1, VWC2, BEND7, PAOX, CA4, PCDHGB4, ATRNL1, LRRC4B, SHISA2, B3GNT8, UNC13A, BCL2A1, BAHCC1, SSTR2, MARVELD1, LYRM4, GJC1, HOMER1, CD34, SCIMP, N4BP2, DSG2, SLC22A11, ZSCAN31, PCDH18, SIGLEC5, FHL1, SLC35E3, NPY, NRIP1, ZNF566, GAMT, ENTPD8, FFAR2, IGSF10, SLC19A2, KAZALD1, PTPRB, EMP2, TCN1, NRXN1, KCNJ16, RNASE3, CIAO3, ZNF518B, FGF13, HSPB1, WDR17, MRTFB, FCGR1A, DEPP1, LGR5, PHC1, TMEM125, SECTM1, TACSTD2, ISM1, GDF11, IRGM, CARD9, CORO2A, C14orf132, BMERB1, B4GALT6, TRIM73, NID2, PLA2G4A, ZNF90, CCDC106, CXCL1, BAIAP2L2, RAPGEF4, MAP10, CPAMD8, CEBPE, ERGIC1, IRX1, CEACAM6, KCTD1, SCARB1, PARP1, TUBB8, TRPS1, CMTM7, MTCL1, SIGLEC10, TMEM121, MIB1, VSIG10, CDHR4, CSPG4, WNT9A, CDADC1, IGLON5, CORO2B, ZBP1, KIF1B, INA, USP27X, PLEK, TAFA5, JPH1, PLXNB1, ITGA11, TBC1D16, STAP2, ASTN1, ITIH3, TMEM266, CD300E, PRKCD, ASPRV1, PCDHGB7, HELZ2, CCNB1IP1, CLTCL1, PLXNA3, PYGL, ZNF670, CLXN, LRP5, FAM9C, CARMIL2, RASGRP4, TCFL5, IGLL1, NREP, PPFIA4, SRGAP3, PHETA1, NIPSNAP3B, NRXN2, LRRC15, ZNF84, APMAP, GREB1, TTLL6, LEF1, GPR63, ARL17A, TRIM32, VAMP3, SH2D4B, CLIP2, SLC11A1, EFNA4, CAMKK2, SKAP2, CPNE7, BCL11A, CDK18, LCN2, SLC2A3, RB1, SLC9A7, PI3, NSUN7, KBTBD7, CRISP3, HGFAC, SLC31A2, SEMA3F, SPINT1, PFKFB3, TSNAXIP1, TNS1, AKAP12, RIMBP2, CD302, HHIP, VASN, YEATS2, GCA, ASAH1, IL1B, CKAP4, MPPED2, HK2, CSGALNACT2, SHANK1, NFKBID, PKD2, SLIT2, H3C6, TFF3, CDR2L, UGT3A2, MAP1LC3A, PCDH9, ZNF571, TRIM9, ENTPD1, JPH2, PRICKLE4, MYLK, CKMT2, HMX2, NKAIN3, ZNF418, MLXIP, TENT5A, RETN, TUB, MAPRE3, FUNDC1, KRI1, NEURL1B, TSPYL5, SIRPA, TMPRSS11E, ZNF662, CD1C, PRICKLE1, NCF1, GPM6B, ZNF772, SPI1, MSI2, APOBEC3A, PTP4A3, KCNK17, CAP2, SLC16A6, IL1RN, ARHGEF25, PCDHGA6, ZNF57, PHLDB2, RAG2, CADM2, CHML, ANXA1, RGS2, SLCO3A1, NPFFR1, FERMT2, NLGN2, PAQR5, ALDH3B1, CRISP2, ZNF138, PCDHGB3, MS4A2, FOLR3, DMD, PROM1, GRAMD1C, S100A8, CNTNAP3, RGL4, COBL, NAIP, BASP1, GUCY1A1, ZNF66, BEND5, FGF11, GNS, F5, ZNF165, HCRTR1, PARD3, AEBP1, ARL3, C11orf58, PLCL1, ZFP30, SUPT3H, CD55, FFAR3, FGD1, NT5E, ARMH1, CD19, SLC25A29, SORBS1, ADCY6, AKTIP, KANK1, MIER3, UBTD1, ZIK1, ZBED8, CYSTM1, ADA, VPREB3, OR2B6, LIPN, EPCIP, ZFP82, CIITA, PFKFB2, RALGAPA2, OPRK1, SLC22A15, UNC13B, TNFRSF19, ECE1, PROK2, MDFI, PTH2R, MPZL1, FOXD3, GSPT2, ZNF233, RNF222, COQ10A, STBD1, FCER2, PDE8B, MEIOC, NWD1, FAM124A, SIGLEC15, AMPD3, PRCD, LOC102723475, TGFB2, NAMPT, TRIB1, JDP2, NEB, ZSCAN12, PPL, TWNK, TCEAL4, KASH5, ERLIN1, MARCHF1, SEPTIN5, CELSR1, EDAR, EPB41L2, LMTK3, LYN, FKBP14, RNF149, SPAG6, WSCD2, PPP2R3B, MGAM2, ABCA4, SAT1, ADGRE3, CEP68, TNFAIP6, SIRPB1, CDK15, APBA1, BEST3, ZNF695, FNDC3B, HS3ST4, BCL7A, ARHGEF10, CGNL1, CD160, CCDC50, GK5, CCDC187, UMODL1, RAB20, KHDRBS3, CBFA2T3, INKA1, HHAT, SLC35F2, PPP1R3D, CALN1, CD109, MYOCD, DTNBP1, CCIN, SMAD1, ZNF22, LDOC1, FAM78B, HHIPL1, RSPO2, STAG3, DIPK1B, TMEM263, OR5P3, NOCT, SLC6A6, SMAGP, CDC42EP3, TNFAIP2, ZNF667, NSG1, SCN3A, PTAFR, CRYM, DYSF, IGSF3, AS3MT, GPR142, PBLD, PRKCZ, BANK1, SPACA9, AOAH, RASIP1, EDA2R, ZNF738, POPDC1, MELTF, ZSCAN16, MEX3D, DIPK1C, RHEX, UNC5D, LRRC70, AFAP1L2, CCDC159, TMEM216, TTC8, VNN2, MMP8, PLEKHG4B, ZNF91, GYG1, TMEM176B, BIN2, CAPN14, PGLYRP1, CEP70, JAM2, CHIT1, MAN1C1, FAR2, ECM2, PFKL, AKR1B1, CLEC6A, VANGL2, CREG2, FZD8, CERS4, FUT4, SYDE1, ATXN1, OR52K2, PARM1, FGD4, KCNJ15, ZNF678, ETV5, ANKRD18A, SLC4A5, M1AP, GPAT3, MYO1A, HEYL, PPEF1, FIZ1, MMP17, KLF8, NR6A1, CDHR1, PATJ, PIN4, NHSL2, FBLN5, NEIL1, KRT12, DAB1, RNF122, CLEC12B, PPAT, MACROD2, ERG, PSTPIP1, STXBP5, IFT140, TNFRSF10A, KLHL25, AMOTL1, TRIO, ZNF625, ZNF486, ADARB2, CASKIN2, PALD1, FBXW8, OR6N1, LRRC14B, IFT22, MYRIP, FCRL5, CPT1C, PLAGL1, RTN4RL2, LARGE2, DEPDC7, IQCJ-SCHIP1, ZNF675, DOCK3, ANKRD22, DDAH2, FXYD2, PELI1, USP13, MLKL, ZC3H12D, SFMBT2, CC2D2A, SSBP2, INSR, LRP6, PHYH, HBG1, SCN4A, CREB3L4, LOXHD1, ZNF681, SULT1B1, ANO5, FBXW7, EPHA1, NQO2, TBC1D8, RAB44, HYAL3, XKR4, MSRB3, TPST1, HS6ST2, HRH4, DUSP15, TYROBP, LRRC8C, CPN2, BCL6, SUCNR1, PCDHGC4, HDC, DPYSL2, JADE3, CDH26, GNAI1, THAP9, HSPG2, ARHGAP24, MDK, NBDY, FNBP1L, TRPV1, NAV1, LILRB3, FAM135A, VASP, PTX3, SLA, CHI3L1, ACP3, CORO6, EHD3, GAB1, CHRNB4, ZC3HAV1L, GGT7, RASA4, ADAM28, SCN11A, TNFRSF10C, EMP1, ENAH, MTF1, RASL11A, ZNF425, CHCHD6, HAP1, DPYD, PRRT4, CAPN3, FGF16, G0S2, MYO18B, RTN3, DNTT, C5AR1, NRXN3, ARHGAP26, AKR1C1, SRGN, TUNAR, GRID2IP, MEF2C, TAFA2, FADS3, PADI2, EFNA1, DIRAS1, KIF5C, USP11, ALKAL2, OLFM4, MROH6, PNMA6E, EML6, ZFP92, NABP1, SNX7, ITGAM, KCNA5, IRX2, DUSP26, CDH4, GLI3, CD72, EPPK1, ELANE, ARID5B, GPSM1, SORBS3, PRXL2A, PCDHGB6, CCR1, FAT1, ATP8B2, BRF1, KCNMB4, ZFP14, PNPLA2, SLC46A2, ZCCHC7, DOCK4, PDGFA, CXCR5, SNTB1, CFAP73, TENM1, ZNF251, PACC1, TIAM2, IRX5, MAGED1, PRRG4, CLIP3, LILRA5, LPAR1, CNTNAP3C, PSMA6, RAB39A, MYBPH, RAB34, SHF, ZNF239, SLC12A5, FAM43A, GOLGA8O, ABHD12B, LARGE1, PLXNC1, S1PR3, CLEC12A, ANO1, DIP2C, CDK5R1, MCF2L2, SOCS6, HORMAD1, KCNE1, ATN1, NIPAL2, CD22, EYA4, TMSB15B, IFITM10, PTGS2, TUSC3, TCF4, ABCD2, ZHX2, QRSL1, STEAP4, UBTD2, IVNS1ABP, CACNA1D, PGBD1, TGFA, ACVR2A, ALAS1, CAMP, CYBB, ZNF711, ZNF382, GPR34, ZNF579, CXCL6, FCN1, UBQLNL, KCNJ12, TVP23C, IGSF9B, PCDHGA10, ATP8B4, ZNF70, NMT2, LIG4, CRLF2, ATAT1, GLDC, PKHD1, SMO, SYBU, MFAP2, TBC1D2B, GALNT14, GTF2IRD1, RAB27A, EPHA7, BEST1, IFNGR2, NANOG, ADPRHL1, ANKRD13B, HNF1B, RCAN1, SGCB, TMEM236, SLC15A3, MAT1A, CDKN2A, APOBR, ANXA3, FPGS, PLEKHA5, HCAR3, MSRB1, NRCAM, GTSF1L, PEG10, NINJ2, PSCA, OR52H1, LCN6, PADI4, LAT2, ZBTB12, RADIL, CEP170, TDRD5, C1orf162, HK3, FMNL2, WASF1, ARMH4, TBC1D2, PHLDA3, FRMPD1, CD14, DEFB1, GRN, DBI, IL12RB2, PCDHGA1, SLC7A7, PCDHGB2, NUCB2, ZNF501, RPH3A, CEACAM8, NHLRC4, ZNF491, MAML3, EML5, ANKRD16, LILRA6, CEACAM3, C3AR1, NRG3, PLSCR1, AJUBA, S100A11, TXLNB, PLD1, FCRL1, DHRS7, UBASH3B, SCN8A, SLC6A19, FBLN7, NYNRIN, ANTXRL, ADCY4, GAS1, PLBD1, MYL6B, KYNU, NRN1, ADAMTS18, CACNB2, CLEC14A, SHROOM3, ADAM23, MXD1, ACSF2, CD300LF, FAM47E-STBD1, GBA1, NPR1, MFAP3L, JSRP1, GJA3, ZNF483, PEX11A, RCOR2, FOXD4, PLEKHG2, MPO, CLIP4, ARMC3, ZNF785, DAB2IP, MAP1A, STOM, KCNQ1, MEGF9, ENDOV, CDHR3, CYP4F2, DDR1, MMP25, ERO1B, PNN, CACNB1, EXT1, POTEM, ENTPD7, OLR1, C19orf38, SLC17A7, RGMA, PHLPP1, TNR, PCLO, RAB17, LVRN, MICU3, PCDHGB5, RGPD6, MAGI3, STK17A, COLGALT2, RIN3, FCGR2C, FRMD4B, DOC2B, UPB1, HMCES, KCNS3, C5AR2, TYRO3, ECM1, MEFV, TRIL, LRRN3, NINL, GIMAP5, TRAF4, DOK4, FCER1G, MMP27, TNFSF14, CAPSL, CSF2RA, SCML2, CPNE6, PILRA, INHBA, TMEM154, PRTN3, SEMA3C, MLLT11, KIF17, FAM120C, FYB1, PCDHGA7, CA11, CXCL8, RGS18, TTN, ARPP21, TCF3, NEGR1, RAI14, TDRD9, CDC14B, EFNB1, TAGAP, NLRP12, MLH3, F12, AQP9, PCDHGA11, CLEC4A, CCDC88B, CST7, PGD, PPP1R13B, TARM1, KCNMB3, TMTC1, RAPGEF3, ZNF135, ADGRL1, RGL1, ZNF682, TCAP, CCDC125, COL19A1, TMTC2, LRRK2, FAM110C, SIRPD, LARP6, PCDHGC3, DZIP1L, UGCG, JAG2, RETREG1, SERPINA1, PCDHGA8, LONRF3, EPHX2, FBXL19, DYRK3, OR13A1, GREM1, BPI, VIPR2, SETBP1, TLR4, LYPD6B, ANKRD20A1, DPEP2, LINGO1, FAS, TP53INP1, ABCC6, RAG1, LIMS2, SGCE, DLG3, SEMA4A, MTUS2, ZNF114, SLC41A1, FJX1, CEL, VCAN, STK39, KBTBD11, FOXO3B, PROKR2, TRAF3IP2, ZNF443, BMP2, DUSP14, ODAD4, FHOD3, RIMBP3, GALNS, MPRIP, DEFA1, TERF2, AASS, ABHD17B, MOXD1, SMPDL3A, ELK3, ARHGAP29, ANKRD34B, ABCA5, GRIK5, STX3, NXN, STRBP, MMP15, FAM3D, PLVAP, EFCC1, DCHS2, CYTL1, ADAM9, ZNF471, TVP23A, FCAR, TRPM6, CD101, GRIP1, DPEP1, NFKBIZ, RECK, FADS1, CLEC5A, KL, SYNE3, HEY2, ADGRA3, MYO18A, MAK, CAPN13, SCARF1, RASSF10, AGTRAP, DNMT3A, ID3, NCF2, CMTM2, LILRA1, S100A13, SBSPON, PTPRF, CPA3, PEAK3, FAM221A, SPRY1, SLC24A4, VWA2, CCDC154, MDM4, PTK2, ZNF32, TRIQK, POLR1G, PRAG1, CCDC81, DLGAP2
Column: 12887_2021_3073_MOESM1_ESM.xlsx-Table_S3-Unnamed_4

Genes (93): ITGA11, IRAG2, HAP1, TUSC3, SEMA3F, KCNJ12, CREG2, HS3ST4, FBXO39, KLHL33, NRN1, PCDHGC3, TERF2, FZD8, PHYHD1, MDGA2, NPR1, TUB, PRKCZ, CHRNB4, FLT4, MDK, PCDHB10, GPR142, XKR4, PCDHGC5, LRRC15, SOX11, FAT1, LY6H, KCNJ16, LRRC14B, MTCL1, KANK1, ANO1, FGD1, MYRIP, NID2, NRXN3, MAML3, JPH2, PCDHB15, HEY2, PCDHGC4, CKMT2, MELTF, ANKS1B, LRRC3B, GPR63, NOS2, LINGO1, PCDHGB7, ARMH4, MDM2, SCN4A, GNAI1, KCNK3, EHD2, BCAR3, KHDRBS3, SLC17A7, LARP6, CCN2, SEMA6A, SIGLEC15, EPHB3, APBA1, CALN1, WNT16, PCLO, OR5P3, VWC2, PSD3, TENM4, FAM3D, VIPR2, DCHS2, SYT1, PCDHB14, TMEM236, NETO1, ISM1, IGLON5, RTN4RL2, TCFL5, EYA4, CD34, SLC35E3, LCN10, LRRC4B, DDIT4L, ABCA4, RGMA
Column: 12887_2021_3073_MOESM1_ESM.xlsx-Table_S5-TABLE_S5_Correlation_of_co-expression_network_between_lncRNA_and_mRNA

Paper: PMC8722040
